Paper: PMC5885071
Gene lists read by software from the paper's tables and supplementary files (Rummagene). Names were converted to human gene symbols, whatever the organism studied; row order is not kept.

Column: SWO-22-32007.pdf-1-I_Haematological_tumor_CAR_targets; SWO-22-32007.nxml--I_Haematological_tumor_CAR_targets
Caption: discusses the potential of next generation CAR T-cells for haematological tumours to solid tumours (**Table 1**)  List of CAR targets in haematological and solid tumorGeneTNFRSF17IL3RASDC1CD19MS4A1CD22CD38CD5IgKFUT3NKG2DROR1WT1METCA9PROM1L1CAMCD70CEACAM5EGFREGFRVIIIEPCAMEPHA2FAPGPC3ERBB2HPV E6IL13RA2MAGEA3MAGEA4MLANAMSLNMUC1MUC16CTAG1BCD274PSCAFOLH1KDR
Genes (25): CA9, CD19, CD22, CD274, CD38, CD5, CD70, EGFR, ERBB2, FAP, FOLH1, GPC3, IL3RA, KDR, L1CAM, MAGEA3, MAGEA4, MUC1, MUC16, PROM1, PSCA, ROR1, SDC1, TNFRSF17, WT1

Column: SWO-22-32007.pdf-1-Unnamed_0; SWO-22-32007.nxml--Unnamed_1
Genes (36): CA9, CD19, CD22, CD274, CD38, CD5, CD70, CEACAM5, CTAG1B, EGFR, EPCAM, EPHA2, ERBB2, FAP, FOLH1, FUT3, GPC3, IL13RA2, IL3RA, KDR, KLRK1, L1CAM, MAGEA3, MAGEA4, MET, MLANA, MS4A1, MSLN, MUC1, MUC16, PROM1, PSCA, ROR1, SDC1, TNFRSF17, WT1
